Source: Rummagene, which extracts columns of genes from supplementary tables. Genes are given as human symbols even where the study used another organism, and not in the table's order.

Genes (43): FKRP SBF1 OPTN TTN CYP7B1 ABCD1 PABPN1 DYSF COL6A3 ANO5 CLCN1 GAA PMP22 LAMA2 CPT2 MYOT REEP1 SPG11 DMD SH3TC2 SCN4A DNAJB6 SOD1 SMAD4 SPAST MFN2 RYR1 CACNA1S GJB1 TTC19 SPG7 BSCL2 POLG SGCA CAPN3 GBE1 KIF1A DNAJB4 GDAP1 VCP POMT2 CHRNE RBCK1
Column: 415_2023_12101_MOESM2_ESM.xlsx-Tabellenblatt1-Gene

Genes (20): REEP1 MATR3 SPAST ITPR3 DMD BICD2 FA2H RYR1 MYH2 GAA NIPA1 ACTN2 HNRNPA1 HARS1 MPZ TTN FLNC PYGM TRPV4 FIG4
Column: 415_2023_12101_MOESM3_ESM.xlsx-Tabellenblatt1-Gene

Paper: PMC10972933
